Gene lists read by software from the paper's tables and supplementary files (Rummagene). Names were converted to human gene symbols, whatever the organism studied; row order is not kept.

Genes (10): ALG3 CYP4X1 GPT GATM HSD17B6 LIPE CHPF2 ADA HS3ST1 HPRT1
Column: DataSheet_1.docx-0-Table_S1_Introduction_of_10_MRGs_constructing_the_prognostic_model
Caption: of Golgi membrane”, “transporter complex”, and “integrin complex” were significantly enriched by DEMRGs ( **Figure S1**)  Click here for additional data file

Paper: PMC8236898
